Paper: PMC7098963
Gene lists read by software from the paper's tables and supplementary files (Rummagene). Names were converted to human gene symbols, whatever the organism studied; row order is not kept.

Column: fcimb-10-00118.nxml--Compounds
Caption: of S6, S11, S16, and S19 indicated good druggability. In addition, these active compounds (**Table 3**)  In vitro effects of amino alcohols against E. multilocularis protoscoleces, cancer cells (A172 cells) and noncarcinogenic mammalian cells (Chang liver cells)S1S5S6S11S16S19S28S31S39S59
Genes (6): HTR1E, PSMD1, RPS16, RPS19, RPS28, RPS5
